Paper: PMC5341377 (part 1 of 2)
Source: Rummagene, which extracts columns of genes from supplementary tables. Genes are given as human symbols even where the study used another organism, and not in the table's order.

Column: 12929_2017_Article_326.nxml--Gene_Symbol
Caption: survival-related genes. Fifteen survival-related genes were predicted targets of the group I miRNAs (Table **4**)  Predicted group I C19MC-AAGUGC-miRNA target genes associated with cell survival pathwaysAKT1IGF1IL2KITMALT1NIK/MAP3K14aPIK3CARELAaSOS1TAK1/MAP3K7TLR4TNF/TNFαTNFRSF10D/DcR2TRAF6TSP-1/THBS1
Genes (10): KIT, RELA, PIK3CA, TLR4, MALT1, TRAF6, IGF1, AKT1, IL2, SOS1

Column: 12929_2017_326_MOESM3_ESM.docx-0-Gene_ID
Genes (173): UNC5C, CAAP1, API5, SQSTM1, PRKAA1, HIGD1A, BIRC6, ALX4, TOPORS, SGMS1, IRF5, DAD1, FIGNL1, CASP7, GPLD1, LEFTY2, CARD18, CD44, GDF11, FLT4, MAP3K8, VCP, EGLN3, BCL10, HIF3A, MEF2C, BIRC5, KLLN, TIAM1, KIF14, STK17B, ECT2, BMP8B, FCMR, BCL2L15, TNFRSF19, PIK3CA, MCL1, ARL6IP1, CFLAR, CASP8, NOX4, SNCA, AHI1, IRF1, MAGEH1, DDIAS, DLG5, SFRP4, NPM1, NLRP3, BECN1, TNFRSF21, CXCR4, TNFRSF10B, KIT, PLAC8, CCND2, FOXL2, UBC, MALT1, ARHGEF18, SLC40A1, KLHL20, RNF216, DNAAF10, MFN2, TAOK2, PAK6, PDCD2, AREL1, AKTIP, PAX8, HIP1R, SHC4, ITGB2, RBM25, MAP3K9, GADD45B, TNFAIP1, CHST11, PLAUR, USP47, TIGAR, LHX3, OGT, MTCH2, UNC5D, PKN2, PUF60, INHBC, CSRNP3, SOS1, AMIGO2, TGM2, LEFTY1, IGF1, PRNP, TNFRSF8, FASLG, HIP1, PDCD4, VAV3, NOD1, ZNF830, SOX4, TRAF4, SOD2, STK4, AKT1, ZNF443, DRAM1, ACTN2, DEDD2, ERBB4, SOD1, BCAP29, DAB2, BNIP3L, GLO1, TLR4, TRAF6, TOX3, DAPK2, CIDEA, RPS6KA1, TRIM24, PTK2, IL2, LEF1, ESR1, EFNA5, DNM1L, APH1A, BNIP1, FGD4, TFAP4, HIPK3, TGFBR2, ZNF385A, MDM4, STAT3, RELA, NR2E1, MCM2, DRAM2, GHITM, ARHGEF17, SLTM, FBXO10, TXNIP, RPS6KA3, ATM, AIFM1, TAX1BP1, DNAJC3, SERPINB9, CHMP3, TMBIM6, PAFAH2, BCLAF1, CDKN1A, EDNRB, TP73, SAP18, AQP1, SMNDC1, BCL6, CDCA7, MAP3K5, BMP6, GJA1, ARHGEF11

Column: 12929_2017_326_MOESM1_ESM.xlsx-519_I_vs_520_I-List_of_putative_target_genes
Genes (2045): CCDC137, SP3, PPM1L, ZCCHC14, RAB11A, ZNF543, ARL8B, LNPK, P2RY6, MFN2, COX10, BRF2, MOBP, CEP97, ELK3, RAB6C, MKNK1, TTC38, LAMP3, STARD7, ATG12, MIGA2, MFHAS1, AK2, HNRNPUL2, CEP120, UNKL, TNFRSF8, DPYSL2, NAA50, ZNFX1, BECN1, PAX6, NXPH2, ZDHHC9, ZNF674, KBTBD6, ABHD3, RHO, ERBIN, ATG16L1, GRIA2, PLA2G6, CYBB, RAD18, ENPP4, ISM2, SMCR8, LRRC45, DNAAF10, TSEN34, PPP1R26, CDS1, EPB41L5, RNF24, OR51E1, PTH, SCUBE2, PKIA, PAFAH2, SIRT3, PARP1, ATP6V1D, LAGE3, TRIM66, MMP24, SETD7, TMPRSS11B, SLC49A4, TTC17, HFM1, PBLD, CLEC2B, SASH1, ZNF229, SAR1B, DERL2, IL2, MCM7, CD83, CHRFAM7A, FBXL17, MRPL43, CLUL1, AGFG2, LRRC10, ARHGEF10, SNRK, RAB7A, GIMAP5, ANKMY2, EPS8, GADD45B, BBX, NDUFB9, GEN1, PRDM6, STC2, LCE2B, RND3, TRAPPC4, SNX31, LYRM9, DUSP2, ESR1, ARHGAP24, PDZD11, NR0B2, CXCL14, CLIC1, C17orf100, NAGPA, PPP4R4, TMT1A, DNM1L, CASP8, FNDC7, BRMS1L, LGI2, C1GALT1C1L, SLC22A5, MVK, ALDOB, TDRKH, RDH11, LTBP2, MCM3, LYPD8, ADAMTSL5, CNTNAP3, ZNF148, FAM78A, NHLRC2, CSGALNACT1, EEIG2, ALX4, EMC3, AKAP8, CORO2B, SYT13, SSH1, ABHD10, UBE2Q2, CRIPT, GNB5, ADORA2B, GJA1, JAK1, RCCD1, CD44, SFRP4, HBP1, HILPDA, PIP4K2C, EPC2, MAPRE1, SLC12A3, DENND5B, ZNF2, CROT, TM2D2, ZNF266, CD46, BAHD1, PKIB, GPR45, RBBP7, SCCPDH, SRGAP3, AKT1, CIT, TMTC1, RBM46, MYO10, TMCC1, ULBP2, THBS2, AP2B1, HOOK1, TBX19, SLC16A7, HSD17B11, SLITRK3, MYO1D, ADAM18, SLC25A12, WDR1, PPTC7, TNKS2, KIR2DL3, GRAPL, DNAJC30, ATP6V0A2, SLC22A3, CMTR2, MCM2, KRT38, ACTR8, MPC1, ZNF441, SERPINA10, TMEM167B, KANSL1L, ZFC3H1, GRHL1, LRRC20, CSF1, GRIA1, THAP1, REPIN1, ABCD2, UQCRC1, ARHGAP12, TMBIM6, SART1, GCA, RASGEF1A, EIF2AK4, LAPTM4A, TMOD2, SINHCAF, RASD1, PFKFB3, C9orf40, TNFAIP1, SPRED1, UQCC6, TMPRSS4, BCLAF1, KIAA1191, KRT76, BARX2, GALNT17, TAFA1, BCAP29, SRCIN1, KIF5B, PALM2AKAP2, XRN1, TET1, RAG1, CRTAM, HOXB3, ABCA10, KREMEN1, NEO1, FBXL13, IRF1, B4GALT6, PAX1, GABRE, JMJD7-PLA2G4B, GAB1, CCDC142, CEP164, SAP18, SPATA31D3, EZH1, CCDC71L, RELCH, VAMP3, UBA6, KCND2, SLC14A1, TGFBR2, MIMS1, TMUB2, SP4, CCDC25, SHCBP1, SRPRB, TNIK, DLEC1, QSER1, ZIM3, ICMT, NCOA7, NPM1, WDR37, FASLG, ACBD5, RTL10, MMP23B, PRR15, CYP4A11, PTPN21, ADA2, FAM13C, C3orf18, MTF1, TIMP3, CYP27B1, TMEM127, PRDM8, ADAMTS8, JOSD1, RUNDC3A, ZSCAN26, KLHL18, TFAP2C, ZNF879, DRD1, TMEM26, PRPF4, IPPK, UEVLD, CCDC121, SLC17A1, ZNF473, SUV39H2, MCHR2, PRKAA1, RGPD4, RASL12, JRKL, HOXA11, PLAGL2, NKIRAS1, PHLPP2, SYT6, HS2ST1, C1QTNF3, TIMM17A, CEP128, IRAK2, UBTD2, SYT10, E2F2, CNRIP1, GIPC2, ATPAF2, GRM5, APH1A, MRGPRX2, ZSCAN12, ZNF671, NHLH2, PAN3, EID2B, DEDD2, SDC1, AGTR2, CDC23, MTCP1, ZNF304, UBC, NRBP2, VWA5A, ITSN2, MYOZ2, DEK, ITFG1, CAB39L, RSBN1L, FAM120A, TNFRSF19, CDADC1, TXNDC8, NMUR2, ARL6IP1, BANK1, EDNRB, BORCS7, CBX1, KLHDC8B, TMEM223, KCNJ8, C5AR2, LNX2, SLAIN2, RNASEH2B, COL4A4, CEMIP, SNCA, PLIN2, ZNF737, CAPNS1, GMCL1, SLC35F3, ZBTB7A, MYB, SIK1, ARL6IP4, APOBEC3H, RO60, TRAPPC14, RPL32, FGF5, VSIG10L, FOXJ3, HADHB, FRMD3, DCLRE1C, DAPP1, PLA2G4B, MS4A4A, UFL1, GDAP1, STX12, SLC17A7, NABP1, KLHL15, ATP12A, STK38, SLC20A2, SP140L, PGM2L1, ABRA, B3GALT2, MYBL1, MYO19, DPY19L3, LMOD3, CAPZA1, KLK7, UBAP1, APP, IPO8, FBXO11, BEST3, FBXO27, ZKSCAN8, SS18L1, SLC6A2, TSSK1B, KLHL20, ANKRD55, PHETA2, CNNM3, CASD1, NOD1, FMOD, KLF3, CDH13, SQSTM1, GALNT3, SNAPIN, ZFYVE9, FLT4, PTPN9, TEX15, PATE2, KCTD10, SHTN1, HORMAD2, PDE4D, LCOR, IL16, TOM1L1, DEDD, ZNF217, LPA, AKAP5, THAP5, ACVR1C, E2F5, RNF128, TESC, PKN2, SH2D3A, GSTA1, CDCA7, POLK, NUDT11, ATP6V1B2, SYDE1, GOLGA8B, TBC1D2, ATP13A3, USP30, BLVRA, TES, MYH10, PLCL1, STAT3, GALNT15, FRMD4B, REEP5, CNOT6, BAG5, CAPN13, NPHP3, NDEL1, ALKBH4, EGLN3, PRDM16, CNGB3, FANCD2, STK38L, TBCEL, CA12, RAPGEF5, ALG6, MFF, MBD2, MSANTD4, ZC3H12C, ZNF629, WARS2, TMEM156, AIDA, ZNF3, RYR2, ALDH1L2, SCAMP4, TP73, SMAD7, FOXP1, KCNN2, MLH1, VAPA, UBE2E2, RPL13A, FOXA1, RAPGEF4, PSD, IRX4, PLA2G3, PTPN4, FAM13A, CPA3, TXNDC17, LDLR, CRCT1, EIF5AL1, LASP1, ZNF12, TACC1, LYRM1, HPCA, PDCD1LG2, SLC22A23, ASAP2, DCAF8, CHAF1A, IRF2, PPP1R21, REEP3, CD109, PARP8, MS4A10, MTURN, A4GNT, SI, DELE1, LRP4, CXCL6, ATL3, SLC60A2, RADX, SRGAP1, EPHA2, BCL6B, DDIAS, SLC25A23, CLTC, CILP, SLTM, COL5A1, TMEM86A, TMEM50B, AFF1, PRDM10, KRTAP4-7, SSH2, ARHGEF18, SCIMP, ACTL6A, SETBP1, YPEL2, ZNF277, MCTS1, MYO15A, CENPO, C19orf44, IRF5, FGF9, SMIM8, PAIP2B, UNC5C, OGT, WIPF2, C16orf89, MRM3, TAOK2, GOLGA1, PPP1R37, NPY2R, ATAD3C, FAM169A, BICRAL, ITGB3, GALK2, HPS4, TRIP11, SALL1, TMEM62, NCAPD2, FGL2, TSPAN9, DCAF6, SERF1A, USP24, ZNHIT6, MAGEH1, PPP1R3B, MIB1, MCC, ABHD15, SLC39A6, MPV17L, CCL1, BNIP1, HOXD8, NFIB, SYNRG, AHI1, MALT1, CAMK2N1, OSR2, ATAD2, ZNF512B, SEMA3G, TCHHL1, ZNF394, GSTM3, ZBTB38, AIG1, MAN2A2, GNS, HAUS6, CCDC3, GPD1L, MAP3K8, TOM1L2, MASTL, YWHAG, RPS20, SLC25A2, TRIM6, ATP6V0E1, U2SURP, TENM2, PLEKHA2, CRHBP, RBM20, CYS1, GOLM2, DNAJC3, LRAT, HS3ST4, TGM2, SPOP, RETREG3, ALDH5A1, PALS1, REEP1, BACH1, BSCL2, IFIT5, CCP110, PNN, MLC1, CTSS, HAUS8, KLF9, HSPA4L, TAX1BP1, NINL, PAG1, PIK3IP1, PRDM4, MXD1, JPH1, ZNF260, AREL1, TANC2, RSRP1, RPS6KA3, NLRP12, AJUBA, USP47, LETMD1, ARHGAP8, PCDHB4, MRGPRX3, MKNK2, FXYD6, ANXA6, TXLNB, NETO2, WDR5B, SPARCL1, PRAF2, PTGDR2, PTK2, WDR45, CHRNA1, TCEAL1, P2RX4, TRPV6, ZNF71, COL8A2, APOBEC4, MYT1L, MAPRE3, CCDC47, EPHB4, CSTB, SLC25A45, SPATA31G1, MCMDC2, SNX21, KCNC2, RBL1, VCF2, FAM177B, COL4A2, GALNT13, VPS35, ZNF134, RAB8A, SFT2D1, TMEM233, MTMR11, ANKRD54, PGBD5, SASS6, MCM6, TLR7, EFNA5, WHAMM, DNAJB9, EFHC1, MAP7D2, CPEB2, KMT2C, RUNDC1, LAMP5, FBXO48, FOXL2, ZNF280C, CD8A, NPAT, DMP1, PBRM1, GPATCH2, JPT1, KIF5A, ZNF766, BCO2, PHF14, PLA2G5, KANK4, TNN, MAP3K7, MCL1, LHX6, AMPD2, DYRK4, SHE, MRPL17, SH2D7, IQSEC2, PI15, USP31, KLHL28, MAP7, DIS3, GYPC, FAM177A1, DDA1, CISD1, CAMK2D, SLC15A2, HFE, SMOC1, SLC4A5, ZDHHC14, BHMT, R3HDM1, MAB21L1, WDCP, ZFP1, KIR2DS4, PIP4P1, CYP4V2, MARK2, PTGER4, MFSD6, CCT5, NEDD4L, UXS1, BCO1, LIMA1, GUCA1C, TMEM50A, GLO1, CD320, ZNF317, RNH1, PTDSS1, TMEM106A, HIP1R, PID1, SLC4A9, XRRA1, ZNF250, UBN1, CAPRIN2, SERPINB9, QDPR, ASXL2, MYPN, C1QTNF6, ELK4, TMEM192, BLOC1S5, DKK1, WDR4, CDKL2, DHX40, USP3, C1orf52, PRR5-ARHGAP8, TRIR, TP53RK, RASL11B, NFYA, ARL4C, IGSF5, MCCC2, CC2D1A, TRAF6, MMP2, IL20RB, ARK2N, DAB2, SLC46A3, MAP3K5, HIPK3, ZNF202, KLF10, PSG3, PSMB2, BROX, VPS26A, PRR11, FYB2, MNT, AGO1, METTL14, SETD5, ZNF74, SVIL, SHC4, PNLIPRP3, SMIM5, MED17, MFAP5, MDFIC, SPRYD3, GCNT3, OTUD7B, SLC45A2, PPP6R2, ZSCAN5B, ITK, EIF4G2, KIR2DL1, PLSCR4, MFAP3L, ZNF791, GNB4, WFS1, INTS6L, TMPRSS11A, ATG2B, TMTC2, KLLN, C5, SLC45A4, MYL12B, LDHAL6B, TBC1D9, HLA-F, DCAF12, G6PC2, MREG, WDR26, FSTL5, POFUT1, ADRB1, ABHD14B, DDX5, KY, APOBEC3F, CNPY2, AIFM1, TESK2, CARD18, RFLNA, GLS, ABRAXAS2, FBH1, MYO5C, CALCOCO2, DNAJC27, COMMD6, MUC13, SLC16A10, HS3ST5, ACSS2, AKAP9, PRAP1, PPP1R10, YTHDF2, MAP3K14, ZNRF3, LRRC66, ZHX2, PGBD2, ORAI1, CD164L2, ELOA, MYCN, ARX, CYTH3, ZNF597, DNAJC16, ERLIN1, FBXL5, ZNF514, LDHD, ZNF831, RASSF2, ZNF333, NEUROG1, BDP1, CFLAR, STX3, NNT, ARHGAP31, FJX1, ERCC4, ULK1, ZNF627, LRPPRC, KICS2, ZBTB6, ZBTB4, HABP4, SACS, ZFP91, ITGB4, HAS2, FIBIN, F2RL3, KLHL24, CHD5, GTPBP4, ANTXR2, MTCH2, ZNF77, KRTAP10-4, GRB10, MLLT6, LUM, EVPLL, TXNDC9, HSDL1, SMOC2, KATNAL1, COX8C, KIAA0319, PPP3CA, RAPGEFL1, RNF121, PDCD4, TSHZ3, PCNP, CNOT12, CYP19A1, COA5, SCN2B, GLDN, ERVFRD-1, SMARCC2, HIF1A, REPS2, HNRNPUL1, RAB6A, IGHMBP2, CLDN1, EP400, PKNOX1, UHRF2, SMCO1, SNIP1, RBAK, OTX1, METAP1, PAX8, CALHM5, LDLRAD3, AQP1, LMO3, YOD1, CDHR5, ZFYVE21, ZDHHC8, QNG1, RCHY1, STMP1, SNX9, TIPARP, DOCK7, CMPK2, SLC29A2, DHDDS, ZNF684, LPXN, PKD1, NPLOC4, CEP68, TMEM170B, ZNF276, HADHA, SCARA5, ARL4D, PHYHIPL, NALF1, DIPK1C, PGP, TNRC18, H2BC18, STX16, TIGAR, METTL4, FAHD1, PANX1, AGBL2, RAB3GAP1, USP32, MBOAT2, MAP10, ZKSCAN1, LYPD5, CEP55, MXD3, H2AJ, CTSA, FAAP24, SRSF7, STOM, PLEKHG1, MYT1, C2CD2, SZT2, BIRC5, DPF3, ZBED3, HNRNPH3, FUCA2, EGLN1, MBD4, LIMK1, SLC2A2, SMYD2, PLPPR4, FBXL22, GDAP2, IDI2, ODF2, VDR, ZNF474, PIGO, REL, MANEA, LAP3, FAM50B, RORC, GNPDA2, FCMR, ENTPD5, SPARC, NLRP3, FBXL4, URGCP, NIBAN1, CCT7, ZC3H7B, CAMSAP1, PRR16, ADAMTS18, TRPS1, GOLGA8A, FAM117A, ARHGAP42, MCCD1, ORMDL3, TBC1D12, SOX1, COBLL1, PITPNB, TXLNA, FRMD4A, DDX18, CEP85L, PTHLH, KDM1B, HOXB13, IFNLR1, GAPVD1, ARHGAP1, NTN4, CCND2, NOL4L, ILDR1, IPO7, HSPA13, ORC4, HSPA8, DRAM2, APCS, TXNIP, ZXDC, PHKA1, TARDBP, RNF145, EXPH5, TMEM74, CHN2, JAKMIP1, GLE1, SLC41A1, VAV3, ITPRIPL2, GLRX, TRIM37, RYR3, TMEM45B, GPR12, PGRMC1, PDCD2, MMAA, ZNF704, SUSD1, LEFTY1, MPDU1, DPP3, IRF9, TOX3, FBXO40, SLC11A1, BBOF1, KDM5B, FHAD1, NEUROD4, DLG5, RAD52, PIP4K2A, NEDD4, TOPORS, ZNF140, PIGS, GORASP2, FASTK, RELA, RAB24, FAM117B, HIF3A, FHIP2B, MUC17, ARMH3, ZNF25, SGTB, CTAGE6, PAF1, SPATA31D4, PAM, CT55, FBXW11, NPFFR2, PER1, HSD17B7, TOGARAM1, SYDE2, ARHGAP30, SRPX, RNF150, TMEM186, BHLHE41, SEMA4B, ITGB2, NOL4, GLIS3, PITPNA, LHX3, NEUROG3, SLC35F5, LEFTY2, CCDC62, ABTB1, PEX13, AMPD3, BTG1, RTN1, SSX2IP, CCDC32, USP34, KRTAP1-3, ZNF697, TSG101, USP28, KIT, PRRX1, NEK9, SQOR, TAPT1, RSF1, CR2, ATP7B, CD36, UBQLN4, TBC1D1, PLEKHS1, MAP3K9, PHF12, LDAF1, HDAC4, CCNA1, C3orf38, FBXO10, HIGD1A, RNF114, ERP29, KRT12, TNFRSF10D, ITPR1, OTUD1, MSL2, PFKP, THRA, EFCAB14, PRNP, YWHAQ, TRERF1, ZSCAN20, CFAP61, CPEB4, NAB1, CHRNA7, ERBB4, COL17A1, HLA-E, TNFRSF21, ZNF799, HAAO, STYX, DHRS12, IHO1, MYLK, NRSN1, DMRT3, SLC2A1, TMEM168, GPR68, GPR34, LYN, PIK3CA, GHITM, ZPLD1, MYNN, BCL6, SWSAP1, NFATC4, FOXQ1, HIVEP2, PLAC1, HTR2A, SLC40A1, SCAMP5, SPECC1, CNTN4, CDCA4, VENTX, CLINT1, KPNA2, CXCR4, AGTR1, TCF7L1, EGR2, TMEM231, ARL1, PBK, POU6F1, PRMT6, ANKRD10, UBE3A, UPF3A, ZNF385A, KBTBD2, EFCAB5, RPA2, NPAP1, SOWAHC, TRIM8, MRPL24, POLD3, ZNF443, ENDOD1, ATMIN, SAXO1, PTGES3, AHCTF1, RGS9BP, PIK3AP1, WDR73, SPTLC2, CNP, CERCAM, BNC1, AUNIP, FBXL7, TRPM1, MAP3K2, C18orf54, CHMP3, NR2C2AP, PRRG4, GCC2, LRGUK, VSX1, CCSAP, TUB, MSL1, STAG1, RILPL1, DOK5, PPP1R15B, KCTD18, FILIP1L, STK11IP, PDRG1, MAP6, RSAD2, ARHGAP5, CSDE1, OLA1, MON2, ZNF230, WDFY2, CHST11, SLC43A3, RAB11FIP5, PNPLA3, INHBC, TRIB1, CLCC1, VWA8, NDN, TIAM1, KIF26B, ZNF776, AGTPBP1, GBP3, TRIM3, CLXN, SWI5, ZBTB43, SUN1, SCP2, ALG9, SCN5A, ACADVL, CUX2, ATF7IP2, TCEAL7, DTNBP1, TET3, ITGB8, SYNE2, GNGT2, SORL1, MIDN, MED14, DENND10, RBL2, ABRAXAS1, C6orf15, CDKN1A, ISM1, DMRTA2, WDR82, RACGAP1, ASAH1, LRRC61, HK1, RNF222, SOD1, MSMO1, ESCO2, TLCD5, ZNF532, TAOK3, FGD4, GDF11, MRRF, ALDH9A1, STK4, BTN1A1, PPP4R3B, LSM14B, APPBP2, FBLIM1, INTS4, KAZN, RHOC, TVP23B, PHRF1, ACAD9, CRTC2, DEPDC4, CEP57, CIDEA, UHRF1, KLHL2, SLC25A48, TMEM202, CDC37L1, KRT14, INSYN2B, BTN3A2, ENPP5, MAT2B, AGGF1, GGT6, TRAF4, DAPK2, C2CD4A, B3GNT5, POLR3G, PTGDR, SDHAF2, H2BC3, ZNF596, RPP14, SEC23A, SRRT, RSRC2, KIF14, FGD5, FAM219B, LRIT1, VPS50, DCDC2, KLHL22, PON2, CENPQ, SERPINB8, IGDCC3, ZFP90, TMEM182, SCRN3, TRIP10, CD300LG, KHK, NFYB, LHX8, ABT1, AKTIP, THRSP, SKA2, PIWIL2, LYPD6B, LCLAT1, FBXO39, KDM7A, GNG12, SERPINB13, PLA2G4C, FGF19, FAABTP, CDK12, USP6, CMKLR1, KMT2B, FRMPD2, RANBP6, AARS2, CPNE1, C3AR1, TNF, GNPTAB, ATM, FAM120C, FBXO31, ZFAND4, ZNF362, ATP6V1C1, PF4V1, RAB32, MACROD2, PUDP, NR2E3, SPACA4, NECAP1, DGKG, RFX3, M6PR, KRT23, NIPA1, PSTPIP2, LMX1A, NAGK, TSPAN4, CYLC1, EIF2S1, RAB34, SMPD3, PXDN, MYRF, LPGAT1, HLF, SLC7A2, ANKRD50, ACVR1, HPS5, RNF216, BMP8B, SERF1B, H2BC5, HINT3, BNIP3L, ADHFE1, UNK, EBF3, ARHGAP29, MEX3D, ZBTB9, TOB2, RBM4, FEZ2, VCPKMT, MEX3A, SCLT1, CHRM2, ANKRD12, PLA1A, GUCY1A1, SMNDC1, ITPRID1, ST7L, CLSTN1, LPCAT2, GPR6, ATF6B, MAP2, ARSD, N4BP2L2, PDE8A, RGMA, UNC5CL, PPCDC, POGZ, RABGAP1, BMPR2, CEP250, ABCG1, ENAM, FAT4, CEP70, NFE2L1, C11orf58, MAP6D1, FOXG1, AADACL3, BMPR1A, HOXA3, CD177, POMT2, MIOS, PTGR2, ARHGEF17, FYCO1, NPAS2, HARS1, XKR6, KLHL8, ATG101, RBBP6, PEAR1, CORIN, NFATC2IP, IFNAR2, PXYLP1, F2RL2, SGMS1, NEUROD6, CYB5R4, CCR6, CACUL1, APCDD1, CXCL8, TMPPE, NUTM2G, ARL13B, WEE1, DRAM1, STK33, C18orf32, PRRT2, SOS1, ADAT2, ACTR1B, PGM5, LIPI, GOLM1, UNC5D, TNRC6C, CPEB1, MED8, CREG2, ST8SIA2, PHF23, POLE3, DCAF5, CAAP1, RAB10, FAM216B, ZNF500, PLVAP, ZNF112, MSTO1, RAX, RNASE4, EREG, GPR180, ZNF80, DIAPH2, OPCML, GPD1, PSG1, SERTAD2, JUNB, PRR18, DNAJC9, SPG7, LUC7L2, SLC16A12, MCPH1, NIBAN3, MAP3K11, USP16, ZSWIM3, CDC40, ARFGAP2, SLC46A2, SYBU, LYST, RBMS2, GPR176, SOX4, GABBR1, CATSPER2, UBXN2A, SLC35D1, BTG3, SECISBP2L, BTN3A1, SERP1, DCTPP1, LRRC55, RHOXF1, RTN4IP1, RNF149, BDH1, DCLK1, IGF1, TSC22D1, ABCE1, ZSWIM5, IL12RB2, TUSC2, PLAC8, ATP6V1C2, POLE4, TMEM100, CYTH4, FAM3C, PRR14L, SAC3D1, STRIP1, MIMS2, GABRR1, EMX2, MYSM1, AMIGO2, PAK6, TBC1D2B, USP20, DKC1, PDPR, PRPF38A, SATL1, MOG, KCNK2, KMO, ARAP2, BLOC1S6, MKRN3, ZBTB21, MCM10, CCDC172, SAMTOR, DAD1, ASB13, KIF3B, USP42, OPRL1, RSBN1, HECA, TEC, CREB5, KRT81, AMER2, VLDLR, API5, CYP26B1, RAC2, LRIG1, AGPS, PEX19, OPHN1, SNX5, CNIH1, ZNF236, ZRANB1, SYTL4, ASF1B, KMT5C, FNDC9, E2F1, SUV39H1, RNF6, TOX, CXCL1, QTMAN, CLEC4D, CIPC, CENPN, ETNK1, PROSER3, ESS2, POLQ, DUSP8, NEUROG2, CHTOP, OSM, PLPPR5, HP1BP3, SRSF12, PPP3R2, CD69, C21orf58, FANCM, TNFRSF10B, SDHAF3, ACTN2, NR2C2, NHSL3, BCL2L15, SH3PXD2A, DUT, RD3, HERC3, BIRC6, PWWP3B, RALGDS, POPDC1, HCFC2, RASGRP4, FAF2, HIF1AN, LEF1, DMTF1, PTCHD1, KIAA1549, ANKRD29, IER3IP1, IRF2BP2, KIF16B, ATXN1L, C6orf141, FIGNL1, ZNF830, CRY2, ZC3H14, ARL16, ZNF460, HAUS5, IRF8, DCAF7, CSF2RA, UGT2B10, VCP, TBXAS1, POC1A, ZFTA, QRSL1, TGFB1I1, SUGP2, FZD3, ABHD5, TECPR1, PTPRE, CBLL1, SFMBT1, CSNK1G1, MEF2C, MED13L, PCDH20, SOD2, CAPN7, RBM12B, APPL1, UBFD1, NR2F2, UFD1, GMNC, LRRC57, ACP2, IQSEC1, FAM151B, PPP1R9A, DERL1, CFAP91, SLC2A4, NELL2, TMEM38A, TTLL5, CHP2, SUMF1, SNAPC4, GPLD1, GOLGA7, MED12L, HDHD2, BAMBI, MAN1C1, RPS6KA1, TAGAP, BUD23, SOBP, CUBN, PHKA2, NRBP1, ACSBG2, CDC42BPA, NR2E1, EIF5A2, ST3GAL5, GRPEL2, GZMK, NELFE, NCF2, HAND2, NOX4, LGSN, AHNAK, HMGN3, UTS2B, ADGRD1, SYAP1, KDM2A, NPC2, HEY2, MKRN2, SEMA7A, RBM25, CTAGE9, PRIMA1, PNKD, SLC35D3, ZNF180, TIMP2, TMEM267, RBBP9, ZKSCAN4, PDGFD, LAMA3, GRIN3A, ZNF239, SYT16, BMP6, GRAMD1A, PCYOX1, THBS1, TACR2, RRN3, SGIP1, PCGF5, CPOX, HRH2, ZC3H13, CASP7, TPRG1L, CA10, ANKFY1, PURB, FOXF2, MTUS2, ARHGEF11, PKMYT1, GP2, UVRAG, INO80, COX7A2L, PPP2R1B, CAPN14, CDK2, MAP3K12, UTP23, C8A, SENP1, PUF60, ASB9, NFIA, RBM34, ROCK2, GALNT16, HSD17B3, MAP1B, NOL8, SEMA3C, MON1B, DNAH12, HIP1, KIF23, SLC35E2B, GIMAP8, RPRD2, ECT2, STXBP5L, ARHGEF40, TFAP4, TLX1, MINDY2, PIGM, PLAUR, SEL1L, FCRLB, ZFP30, KIF13A, KIF9, CTAGE4, STXBP1, IRAK4, ZNF583, HEG1, INSR, SLAIN1, ZSCAN2, RFX5, BOC, CTSK, CNN1, BTBD10, TEX2, GBF1, METTL3, TNFSF11, TBC1D15, NLRC5, FAM13B, MAPK6, STK17B, SLC6A9, TRIM24, P2RY14, SMAD5, DPP8, ZNF502, BLCAP, ZNF665, EPX, GPT2, PLEKHA3, OSTM1, ZC3H11A, PPA2, BCL10, MICB, LIAS, NXF1, DUSP18, USP9X, FRMPD4, TRPC1, GPR161, TLCD3A, TMEM25, CANT1, TRAPPC2, TUSC3, GOSR1, EFR3A, AFG1L, MAML3, RBFOX1, ING1, RBM44, KLRD1, ABCG2, PTPMT1, TMEM140, HPGD, ENPEP, F3, PTGFRN, MDM4, DAPL1, LONP2, DTWD2, RFXAP, BICD2, INPP5F, L3MBTL3, ITGA11, ANKRD45, CYB5D2, WDFY1, TSLP, TMEM154, ABHD11, TNS1, SH2D5, PLEKHG7, TRIM65, RAI14, TLR4, HTR1F, CSRNP3, USP15
